Paper: PMC5752236
Source: Rummagene, which extracts columns of genes from supplementary tables. Genes are given as human symbols even where the study used another organism, and not in the table's order.

Column: ijmm-41-02-0679.nxml--Gene
Caption: study. The detailed information on these 11 leukemia-associated differentially methylated genes is summarized in **Table III**  Detailed information of 11 leukemia-associated differentially methylated genesFHL2TCEA2AGRNCFLARDNMT3AGATA2RARAMN1CYP1B1ATF7IPMTHFR
Genes (11): MTHFR, TCEA2, MN1, ATF7IP, RARA, FHL2, AGRN, CYP1B1, GATA2, DNMT3A, CFLAR
